Paper: PMC9580663
Source: Rummagene, which extracts columns of genes from supplementary tables. Genes are given as human symbols even where the study used another organism, and not in the table's order.

Column: Table_2.xlsx-Sheet1-Unnamed_2
Caption: Click here for additional data file
Genes (54): SOD2, RBPJ, C5, HSPB1, FLNA, CAV1, AGT, BLOC1S4, GPD1L, ERAP1, CTSH, PRCP, F11, FERMT3, MYH9, HRG, STAT1, ADIPOQ, PTPN6, CLIC1, PLOD3, PTPRJ, F2, ACTG1, TLN1, ANK2, RGCC, PDE5A, PKP2, ROCK1, PRKCB, SNTA1, B4GALT1, ACTA2, CYBA, F12, RAP2A, PRKCD, PLEK, PROS1, ECM1, ALOX15, GJA1, SMARCA4, ACTB, DES, SLC9A1, DDAH1, ARID1A, ANXA3, FGB, PTPN11, NEDD4, PML

Column: Table_4.xlsx-Sheet1-Unnamed_2
Caption: Click here for additional data file
Genes (9): CYBA, HSPB1, AGT, ACTG1, STAT1, PRCP, ACTB, PRKCB, CAV1

Column: Table_1.xlsx-Sheet1-Unnamed_2
Caption: Click here for additional data file
Genes (1379): ALAS1, DHRS4, CLIC2, DDR1, MTARC2, PSMB1, PLAUR, GPAM, C5orf15, VPS37A, CYRIA, GCLM, LPIN3, TRIP12, S100A8, AFAP1L2, TOP2B, CRISP3, PARP14, EIF2AK2, ZBP1, EHHADH, OS9, ARHGAP25, MYBBP1A, APOBR, STAU1, ASL, UBA3, CDKN2AIP, SPTBN1, BACC1, UAP1, QNG1, ARIH2, TMSB10, CTSL, FABP4, FAM50A, DECR1, ZNF185, PATJ, PLOD3, UMPS, RETREG3, CORO1B, ACTB, AHSA1, FGA, PFDN4, HID1, SERPINB4, SVIP, HLA-DMA, FAR1, LACTB, AP5Z1, TRADD, HYCC1, CD151, RNASEH2A, NCK1, WAC, IDH3B, DDX19B, WARS1, TERF2, SNAPIN, NPM1, CYLD, WDR76, RIN3, IFIT5, MPC2, HHIPL2, KYNU, CALU, SLC25A46, AP1M2, PFKM, SYK, RAB20, C1R, THEMIS2, FN1, EMILIN1, PALM2AKAP2, KEAP1, SBF2, LIMD2, CDH11, MBP, PLEKHA2, TBXAS1, PTPN11, PTPRJ, IRAK1, CISD1, MGAT4A, HSPA12A, SLC30A1, EHMT1, ARHGAP15, RPS9, MSR1, TNFAIP2, APMAP, CYP7B1, STK3, AIF1, IVD, PDZD8, GNL3L, CSF1R, GRWD1, COTL1, SUGP1, B2M, SIPA1, SLC25A13, RNASET2, PRKCD, STK26, CFP, TMED7, RHOG, LRPAP1, FGD3, UBE2K, LACTB2, KYAT3, ELAPOR1, MT-ND1, PLXNC1, CD68, SLC25A4, CHP1, NCOA2, UBTF, SRC, WASHC3, WIPF2, EPHX2, ARRB2, MAGED2, TPP2, FES, SF3A1, NFKB1, GBP3, CTSW, GALE, SCAF11, ECM1, PLS3, FXN, KLC1, TAGLN2, ITGA6, DMBT1, SLC44A3, ARHGAP45, DNAJC12, CASK, MCM6, HEATR5A, NT5C3A, WDR33, BAK1, GALK1, MCM3, CNTFR, H2AC14, MOCOS, NDUFA10, DMD, EXOSC2, SLC35B2, ELMO1, MAPRE1, DNAJC13, GFUS, CXCL16, GMPPB, REEP6, TPM3, MYO1F, GLS, RPS24, FYB1, GMFB, GPD1, POLR1B, TYK2, PPP6C, EPB41L1, VAV3, MPO, FBLN2, PRTN3, SYMPK, USP10, FHIP2A, MKNK1, MTMR14, VPS4B, HMGN4, POLR2G, ATP6AP1, ZFYVE16, QKI, LTBP4, HAUS5, ATP6V0A1, RPL7, TIMP1, CAPZB, PRPF40A, RNASEL, BLOC1S5, IFITM1, HCLS1, GCAT, CYB5A, ATP6V1A, PROS1, CASP7, CRIP1, HLA-DRA, DNAJC7, BECN1, SIN3A, GNG2, XAF1, EPB41L2, DDX41, KCNAB2, SDE2, GOT2, SNX17, EEF2K, ARID1A, EVL, ARHGEF40, RPA1, ATP6V1F, ETFA, DENND4C, CD2, LGALS3BP, FASN, NIBAN1, MYOF, MYO9B, TBCB, IDH3G, CHORDC1, DPYSL3, MPEG1, MYO5A, STXBP5, TM9SF4, MX1, RNH1, RPS18, PSMB8, GGCT, CRYZ, GART, SLC16A1, ZMYND11, CTSH, THOP1, TCP1, CDK7, FAH, FGR, TRAP1, SEC23B, CEP135, MYH9, FLII, TOR1AIP2, PBRM1, ASS1, CORO7, EXOC3, DDX6, CDH1, ITGAL, RAP2A, IRS1, PRKAA1, RHPN2, TMT1A, CAMK1D, RPA3, IFI44, ATP6V1H, VCAM1, ADD1, KIAA1191, PRRC2C, SP1, GSTP1, ACSS2, HSPA4, TLR2, MGST3, MTARC1, DNMBP, RPS6KA1, FKBP7, PSMD5, CMPK1, PDLIM1, CLCN7, PEPD, TRAF2, PFDN6, PFN1, GTF2B, PPA2, MAP2K2, DOCK4, NDUFAB1, CCNK, VPS41, KPNA4, ECHDC1, GMFG, CYTH4, THRAP3, CTIF, FEN1, TWF2, HSPB1, MAP1A, FCGR1A, C1S, INPP4A, ABCC1, CCT4, STK4, RDH11, CAV1, SP140, ATP5F1C, CNOT1, NES, MCFD2, SNRNP200, KRAS, SOD2, TM9SF2, CYP27A1, SYNE1, FLYWCH2, EXOC8, EDC4, ZC3HAV1, FNDC3A, P4HA1, TNS2, PNO1, ALOX15, PRP4K, DPP7, DMAP1, EYA3, MNAT1, PML, PCCB, ARL15, MAOB, URI1, RPL6, IFIH1, AKAP11, UBAP2L, HSPH1, FKBP15, BTN1A1, DDX27, HEXB, RAB18, ZDBF2, H2AC12, DLGAP4, RAC2, HACD3, ECH1, USP4, FNBP1L, ACTA2, GNG7, PSMB6, EIF2AK4, COQ7, FBN1, PITPNA, GCK, ACSL1, HMOX2, LAMTOR5, MYO6, HEBP1, NATD1, EEF1G, NECAP2, CCT7, SLC3A2, HSD17B8, ARFGEF2, AFDN, PTPRC, GSTM1, PTK2B, SCAMP1, LAP3, CD36, H2AC11, ERAP2, SNTB2, MCM4, DYSF, RPS27A, UBR1, HPS1, DENND1C, CLMN, GYS1, PGK1, SNX1, PICALM, CTTNBP2NL, MED7, LIN7A, COL7A1, PACS1, TBC1D15, CBX5, RPS14, DBT, CDC42BPG, GLB1, CCAR2, MXRA5, TMPO, ARHGEF16, FRMD8, SYVN1, TPD52L1, NCBP1, CTNNA1, PTX3, MYO1G, AGPS, HADHB, CTSK, INPP5D, TRIM21, COQ5, USP15, NID1, RPS3A, ANXA1, PTPN1, LIPA, RNASEH2C, PHGDH, WASF2, H2AZ1, ENO1, ARFIP2, DENND10, MFGE8, ENSA, KIAA1671, DNASE2, ANXA3, UBXN1, TUBA1C, RUNX1, MAN2C1, HERC6, NOL3, DDX21, CLCC1, PCMT1, DOCK8, SCIN, ITGAX, SRI, PI16, SCLY, GLIPR2, ERLEC1, SSR4, HSPA1A, ATP2A3, CD177, H2AC20, TTLL12, GOLIM4, IMP3, BCKDHB, HMOX1, LBR, SLC28A3, CIRBP, VPS11, ITIH1, SND1, CASP1, AHNAK2, GAMT, ARHGEF6, CRELD2, NIF3L1, BCKDHA, PTGFRN, MID1, PLA2R1, PPM1K, STRN4, ACAT2, MARCKSL1, TAOK3, MED20, HSPA12B, CTSZ, OTUD4, GRPEL1, ATG3, PARVG, SBF1, ATXN3, MTSS1, MSN, CAST, CBR4, NAGK, COXFA4, ZNF687, MAPK1, LPO, RRP12, F12, COL6A5, MTAP, HRG, GOT1, RNF40, IDH1, NOAZFP, FLNA, DOP1B, PSMB10, IQGAP1, ECI1, IFI35, GOSR1, IDO1, SF3B2, EIF1AX, ALYREF, HTRA1, CCDC50, CDC42EP1, PDE5A, SKAP2, SELENOM, ISCA2, CMPK2, FTL, ABLIM1, HMGCL, COPB1, ARHGAP4, KLHDC7A, ACACA, PHYH, FKBP11, GBP2, GMIP, H1-2, RILPL1, SSR1, GAPDH, NME3, NCF2, TSTD1, FAM107B, HK3, NADSYN1, EIF3E, ACTL6A, TTC4, SMC2, RPE, STING1, DCPS, RANBP9, NCF4, TARS2, BNIP3L, ADA, MRFAP1, TPI1, STAT2, PPP1R18, FMNL1, SRXN1, UTP18, SQOR, MT1A, ATP5PO, FDPS, IL4I1, TNPO3, MAP7, PLEK, MTHFD1L, CNOT3, RBX1, FABP3, NT5C2, SLC25A1, SEPTIN4, DOCK7, STXBP2, SF1, RPL35, HSP90AA1, SEL1L, PPM1F, ASRGL1, RNF20, NME2, SMDT1, ATP6V1C1, TAP1, MCEE, DES, NIFK, SH3BP1, RAB2B, UNC93B1, COMMD9, SLC29A1, STAT6, CEP170, A1BG, HLA-A, ATF7, TMSB4X, DNMT1, EXOSC10, TGM2, SLAIN2, IFI16, KRT15, ST14, SPECC1, CYBA, MVK, CAV2, LRBA, THNSL1, PDXDC1, CEBPB, RAB7A, VASP, PEX19, TCIRG1, LSS, TECR, ATP6V1B2, NUCB2, CBFB, GNS, BIN2, RPL13A, CD109, ISG15, GALM, PLEKHA6, MCM7, SNX16, AZU1, TFIP11, BLOC1S4, MTCH2, RPS25, NEK6, CMTR1, HMGB2, TUBB6, GIMAP7, FLNC, ACSL4, APAF1, RPL18, LCP2, TRPV2, ABR, ACADVL, CYBB, LSP1, ARHGDIB, KRT14, COBLL1, DOCK2, KIAA1217, PURB, APBB1IP, USP24, ARHGEF2, CDC5L, P3H1, SERPINF2, TOM1L1, IPO11, CPSF1, CRYBG1, SEC61B, DDX19A, MAP4, ARPC1B, ASPA, IDH2, GNG10, SOS1, NCKAP1L, CROT, TAPBP, CMAS, PKN1, RAD23A, COL17A1, CAPZA1, SIRPA, CSTF2, RPIA, LRRK1, TRMT1L, SWAP70, ARAP1, UTRN, ITIH4, SCP2, GIPC2, SAMHD1, HLA-DMB, TAPBPL, SERPINB1, AGR2, CCDC6, ATP6V1E1, RNF213, OGT, BDH1, CTH, VAV1, PFDN5, ADIPOQ, IL1RN, MAP3K4, HDAC1, SH3BGRL2, RASA4, MRPL20, RASAL1, PTPN6, ADAMTSL4, NIPSNAP2, UBE2L3, NAPRT, ITGAM, THOC1, BORCS6, SH3KBP1, AMDHD2, SHARPIN, GALNT10, PKP2, GALNS, EPB41, CSTB, VPS39, NEDD4, ATP13A3, EHD2, UGGT1, SUPT6H, DNPH1, NUP210, PPIL3, OAS1, FAM20A, FTH1, PPA1, C4BPA, OLFM4, ARID2, BLNK, LGMN, S100A13, DTX3L, TPR, EEF1B2, PSME1, UBA7, C5, PEX14, ITCH, BSG, LIG3, ZNFX1, TFEB, WDR44, VIM, ATAD1, SAA1, SGPP1, DCTN6, ROCK1, FAM241A, TRIM2, NUDT12, RDH14, EPS15, CSK, RMDN1, LPL, CCT2, HYOU1, ENDOD1, ABCG2, MED9, ACSF3, GSDME, DIAPH1, GALNT7, PDIA3, CD1D, CHD4, ZG16B, CSN1S1, SPRYD4, AVL9, HOOK1, CBX3, MRC1, RIDA, CAPG, FAM20C, YIPF6, RAB11FIP5, SERPIND1, LGALS1, GDA, MMAB, MIOS, TBCC, RELB, RPL4, RAP1GDS1, TBL1XR1, STARD10, PRKCB, SDS, ZNF280C, ELMO2, CEP43, PDHA1, PLTP, SERPINC1, F11, MOB3A, MCAT, PAK1, LGALS3, TINAGL1, TNC, CDC123, HSP90B1, IPO9, BASP1, NCOR2, PPID, DIS3, XYLB, HYPK, RBPJ, GID8, ALDH4A1, ADISSP, SLC7A1, DLG1, AIFM1, GPD1L, SYPL1, ACAA1, MCM5, AOC3, MMP2, CP, FAM32A, PNN, A2M, STAT1, EFTUD2, EFHD2, YIF1B, IGSF8, PRPF6, PLCB3, FGB, TRPS1, CLDN7, MAPK13, EIF2B4, ITGB2, TWF1, SH3BP4, CASP8, MRGBP, MAPKAPK3, MICU2, IFI30, DPH1, UPRT, COXFA4L3, TRAF3IP2, XRN2, ENDOG, RAB6A, SERPINB8, GOLM2, CNP, ARVCF, IARS1, GPATCH8, NMI, GSN, FIP1L1, SQLE, CRLF3, FGFBP1, AGT, SRPK1, ALDH7A1, UGDH, XAB2, IRF9, PDLIM2, PIN4, HCK, UBE4B, ACP2, ERO1A, PFKP, HDHD5, DOCK11, SDCBP, TOX4, PDCL, SERPINB5, KIF3B, CREBBP, TP53I3, CCT6A, ANKRD22, CIAO1, GRN, CCDC47, CSF2RB, CSAD, ACOT9, SGPL1, FNBP1, DFFA, VPS33A, CTCF, GPI, PTPN7, HIBADH, DNAJB11, WDR91, DDAH1, NUB1, NIPSNAP1, HSF1, CSRP2, STK10, PIGR, TNS3, RTN4, CD163, STT3A, TMEM87A, DBR1, SNTA1, PSMB9, UBE2Q1, NUDT3, ARHGAP17, PAXBP1, ACOT8, NUDCD3, HNMT, FKBP3, BMP2K, VCAN, SMS, RPS19, ARSB, GBP4, VWA8, LRRC25, RASSF2, ZFP36L2, PMVK, SCAF4, NRBP1, EML4, GJA1, ACSL6, PLEKHO2, SARAF, PSME2, PLCG2, SRSF2, PGLYRP1, IFI44L, ITGA1, S100A12, SPTAN1, CTSS, ARHGEF18, DYNC1LI1, CHM, TOP1, EEF1D, DIP2B, THUMPD3, DNAJB1, SPAG9, S100B, MSI2, RABEPK, RAB32, PLEKHA5, COQ8A, ATP6V1G1, CNN2, NDUFS3, IQGAP2, ACTG1, SNX29, EIF6, OGFR, TUT7, NOSIP, TBC1D8B, GSDMD, GTF2H1, TNRC6C, ECHS1, CARD9, SMCHD1, EPCAM, SNX27, BIN1, SGSH, IKBKB, IDI1, LAMA2, LBH, CPOX, PGLYRP3, LALBA, CGNL1, SRRM1, ACTR3, F2, PTPN23, ALDH1L2, CAP1, NFYA, ESAM, GPD2, CMBL, ANKRD44, F13B, COLGALT1, PRCP, CLIC1, CNPY3, HADHA, GRB2, LMTK2, PLBD1, TMEM120B, CYRIB, DAG1, MCM2, RGCC, MCCC1, ANKRD13A, SMARCA4, CSN3, BAX, RNF181, SUCLG1, SEC61A1, HERPUD1, SUCLG2, COL15A1, AGPAT3, ZMYND8, RPL24, OPLAH, RBM47, H2AJ, BCAT2, ALDH6A1, SMAP1, NMD3, AHR, AKAP1, STX7, HK2, DDX46, CKB, MMUT, SLC2A1, CD247, ACLY, NAMPT, PLA2G15, PC, SEPTIN6, NUP214, DHRS11, DDX23, GORASP2, OGDH, ERGIC1, TACC1, RPS17, NADK2, CDADC1, CD74, CDK6, YBX1, LRRFIP2, HEATR1, ATP2B1, LPGAT1, HSD17B10, SELENOH, ARHGEF1, STAT3, MFSD6, SEPTIN1, PPP1R21, LRRFIP1, CISD2, KPNB1, CC2D1B, CTNNB1, SORD, DPYD, PSTPIP1, LDAH, ACADSB, LPCAT2, PPIA, SLC34A2, ALOX15B, HP, RPL27A, POR, NFATC2, EIF4ENIF1, RBM4B, CASC3, DGKA, FAF2, EMILIN2, VCPIP1, SNX6, CDC42SE1, SNX2, MMS19, STX3, BAD, LTA4H, GTF3C6, ZNF699, GABPA, IMPDH1, TTC27, GTPBP4, DCXR, CCNT1, PRPF8, RPL36, RCC2, BRD4, ASNS, PCMTD1, AAK1, UGP2, EXOC4, TXNDC8, INPP5F, ADAM9, BCAM, KPNA2, PALLD, HPX, CKAP4, COQ9, SMNDC1, LRCH1, CORO1A, ICAM2, RSF1, H1-1, PIH1D1, IRAK3, NCAPG, CPT1A, RACK1, KHSRP, CD14, AK1, B4GALT1, MRTFA, GAA, SURF1, GMPR2, SP110, ERMP1, CARD6, ARL6IP6, PTGIS, MTHFD2, PPP4R2, SUB1, SUOX, F13A1, SF3B5, TJP1, UPF2, TAF5, RNASE6, RFXAP, PFDN2, CHI3L1, LTBP2, CDKN1B, CCT3, TRMT112, OXCT1, EXOSC3, MAL2, PLRG1, FADD, ENPP3, TGFBI, BORCS7, MAP2K6, MACROD1, SARM1, WDR12, UBR3, PLOD1, CKAP5, CBL, PKM, PAPLN, ADPRH, HPRT1, ACAD10, NCF1, SLC9A1, FERMT3, ADAM17, RASIP1, MSL1, ISYNA1, DOCK10, TBK1, SEC11C, SFXN1, DPT, S100A9, SPATA20, HSPA5, PAPOLA, GTF2F1, ACIN1, LDHA, ADAR, EPHX1, SMG9, DCPH1, FHL5, HSD17B4, DIAPH2, TLN1, SF3B1, NLRX1, WDFY4, TUBB2A, GGA3, SYNJ1, CLUH, PIK3CD, CRYL1, RGS10, OPTN, CARMIL1, RNF31, DMXL1, CD5L, VBP1, PYCARD, ETHE1, IL16, ARHGEF11, NIT1, RIPK3, ERAP1, EHD1, WAS, DECR2, SASH3, CYP11A1, NTPCR, LPXN, PON3, POU2F1, ME2, VIRMA, SULT1A1, BAG3, RPS7, FBLN1, RPL11, SLC38A2, TECPR2, ZNF830, MECR, ANK2, CHMP4A, ARMC8, RCSD1, OTULIN, ACOT7, API5, PABPC4, LCP1, GGT1, MAPK14, KRT6C, IRF2BP2, NSMAF, RPL37A, PBX2, DST, LGALS9, MTHFR, ABCC4

Column: Table_3.xlsx-Sheet1-Unnamed_2
Caption: Click here for additional data file
Genes (46): MAPK14, ASS1, ACTB, NFKB1, NCF2, CAV1, HSP90AA1, PRKAA1, CTSL, SRC, SOS1, MAP2K6, MAP2K2, NFATC2, CYBA, HSP90B1, MMP2, PRKCB, MAPK13, GCK, KRAS, ARHGEF2, CTNNB1, CAV2, MAPK1, MAPKAPK3, VCAM1, RAC2, NCF1, GSTP1, STAT1, HMOX1, GSTM1, STAT3, IKBKB, PRCP, PIK3CD, AGT, ACTG1, KEAP1, PLCG2, GRB2, HSPB1, THOP1, BAD, MGST3
